Paper: PMC3617196
Source: Rummagene, which extracts columns of genes from supplementary tables. Genes are given as human symbols even where the study used another organism, and not in the table's order.

Column: pcbi.1002963.s011.pdf-0-Gene; pcbi.1002963.pdf-1-Gene_Symbol
Caption: PGCs that were less abundant: PLTP, and ADIPOQ (Wilcoxon tests are shown in the **Table S3**)  Corroboration of the discovery results by a different statistical test. Comparison of p values calculated by the robust eBayes test (fifth column) used in the iTRAQ discovery and the Wilcoxon test (sixth column). Tests were based on iTRAQ data for the 5 identified candidate markers (6 AR versus 14 NR samples).(PDF)  Click here for additional data file
Genes (5): ADIPOQ, PLTP, CP, B2M, F10
